Paper: PMC12602606
Gene lists read by software from the paper's tables and supplementary files (Rummagene). Names were converted to human gene symbols, whatever the organism studied; row order is not kept.

Column: 12022_2025_9889_MOESM2_ESM.xlsx-3_DEGs_ADM-1-ENSEMBL
Genes (618): A2M, ABCA12, ABCC4, ACE2, ACKR4, ACTG2, ADAM12, ADAM2, ADAMTS20, ADAMTS5, ADCY8, ADD2, ADGB, ADGRB2, ADGRF4, ADGRF5, ADM, ADORA2B, ADRA1B, ADSS1, AEN, AGMAT, AGPAT2, AGR2, AGR3, AGXT, AHNAK2, AK4, ALDH1A1, ALDOA, ALDOC, ALOX15, AMBN, AMN, AMTN, AMZ1, ANGPTL2, ANGPTL3, ANGPTL4, ANKRD37, ANKRD65, ANO2, ANO4, ANO7, APLN, AQP4, AR, ARHGEF38, ARLN, ARNT2, ARSJ, ASB16, ATG9B, ATL1, AVPR1A, AZGP1, B3GALT2, B3GNT4, B4GALNT3, BACE2, BAHD1, BASP1, BATF, BCAS1, BEAN1, BEGAIN, BHLHE40, BMP3, BMP6, BNIP3, BPIFA1, BPIFA2, BPIFB2, BPIFB4, BRINP2, BTBD16, BTBD17, C11orf97, C1QTNF1, C1orf87, C2, C4A, C4B, C5, C7orf57, C9orf152, CA2, CA9, CABP7, CADM3, CALCA, CALCB, CALCR, CAMKV, CAPN8, CARTPT, CASR, CATSPERB, CBARP, CCDC183, CCDC86, CCND1, CCNJL, CD163L1, CD40, CD69, CD82, CDA, CDCA7L, CDH13, CDH19, CDH26, CDKN1C, CDO1, CETP, CFAP107, CFAP276, CFAP47, CFAP58, CFAP73, CFAP96, CFB, CGB7, CHST9, CIROZ, CITED1, CITED2, CLCNKA, CLCNKB, CLEC14A, CLEC3B, CLEC5A, CLIC5, CLXN, COL18A1, COL23A1, COL26A1, COL4A1, COL4A2, COX4I2, COXFA4L2, CP, CPA5, CPS1, CRABP2, CREG2, CRYBB1, CSN2, CTSZ, CTXN2, CTXND1, CXADR, CYB5D1, CYP21A2, DACH2, DARS1, DDIT4L, DECR2, DENND2A, DLEC1, DLEU7, DMBT1, DNAH11, DPCD, DPYS, DPYSL4, DRD1, DSC3, DUOX1, DUOX2, DYDC2, DZIP1, EDAR, EDN1, EDN2, EDN3, EDNRB, EEIG2, EFNA1, EFNA3, EGFR, EGLN1, EGLN3, EHF, EHHADH, ENKUR, ENO1, ENO2, EPHA6, ERICH2, ERO1A, ERVMER34-1, ESRRG, ETS2, F2, FABP3, FAM131C, FAM13A, FAM149A, FAM177B, FAM180A, FER1L6, FFAR3, FGA, FGF11, FGF18, FGFBP2, FGFR4, FGG, FJX1, FKBP9, FNTB, FOLH1, FOXC2, FOXS1, FREM1, FRMD3, FSCN1, FST, FXYD1, FXYD3, FZD10, G0S2, GABRA1, GABRB2, GABRE, GAD1, GALK1, GALNT12, GALNT14, GALNT15, GALNT4, GALNT5, GALNTL6, GAPDH, GFAP, GJC3, GJD2, GLRA1, GLRA2, GLYATL2, GNA14, GNAL, GPC4, GPD1, GPER1, GPR12, GPR149, GPR3, GPR4, GPR61, GRAMD4, GREM2, GRIK3, GYS2, H3C14, HAPLN1, HCRTR1, HDAC9, HES6, HEY2, HK1, HK2, HLA-G, HMCN1, HMX1, HOXB2, HOXB8, HOXC8, HOXD10, HPCAL4, HPGD, HPSE2, HRK, HSBP1L1, HSD17B6, HSPB2, HTR1A, HTR2B, HTR5A, HTRA1, IDO1, IGF1R, IGF2, IGFBP4, IGLON5, IL17REL, INHA, INSIG2, IRS1, ISM2, ITGA2, ITGA5, ITGB3, JPH1, KCNB2, KCNE3, KCNG3, KCNK17, KCNMB1, KCNN1, KCNS3, KCNV1, KHDRBS2, KIAA1549L, KIF19, KISS1R, KL, KLRC3, KRT1, KRTAP21-3, KRTCAP3, KY, L1CAM, LAMB3, LAYN, LDHA, LGALS3, LGI4, LHX4, LINGO3, LKAAEAR1, LPAR3, LPCAT1, LRP2, LRP4, LRP5, LRRC19, LRRC39, LRRC4, LRRC4C, LRRC55, LRRC63, LRRC7, LXN, M1AP, MACIR, MAFB, MAMDC4, MAP10, MAP3K15, MAP3K19, MARCHF1, MCAM, MCF2L2, MCOLN1, MDGA1, MEIS2, MEP1B, MFSD6L, MGP, MID1, MIF, MME, MNMIP1, MORN5, MOXD1, MPZL2, MS4A15, MT3, MTCP1, MTFP1, MTMR7, MTUS2, MX2, MYB, MYCL, MYO18B, NCKAP5, NDNF, NDRG1, NEFH, NEK6, NHERF1, NHSL1, NIM1K, NKAIN1, NKD2, NNMT, NOL3, NPPB, NPTX1, NR0B2, NRG3, NRN1, NRP2, NT5C3A, NT5E, NTSR1, NXPH4, NYNRIN, OPN3, OPRD1, OPRL1, OR51E1, OR51E2, OSBPL6, P4HA1, P4HA2, P4HA3, PADI2, PAEP, PAG1, PAIP2B, PCDHB7, PCDHB8, PCDHGA4, PCDHGC3, PCK1, PCK2, PCP2, PCP4L1, PCSK1, PDE1C, PDE4C, PDE9A, PDGFB, PDK1, PDLIM4, PDZRN3, PFKFB3, PFKFB4, PFKL, PFKP, PGK1, PGM5, PGR, PIAS2, PIERCE1, PKP1, PLCXD2, PLEK2, PLEKHG7, PLOD1, PLOD2, PLPPR5, PLXDC1, PLXNA4, PMEPA1, PNCK, POF1B, POFUT4, POPDC1, POTEH, POTEI, POTEJ, POU3F1, PPARG, PPEF1, PPFIA4, PPP1R14D, PPP1R3G, PPY, PRELID2, PRLHR, PROS1, PRPH, PRSS23, PRSS56, PTGDR2, PTGES, PTGS1, PTGS2, PTHLH, PTPRB, PTPRR, PTPRU, PWWP2B, RAB33A, RAB3IL1, RAD21L1, RASGEF1A, RBMXL2, RGCC, RGS5, RGS6, RIMKLA, RNF175, RNF183, RNF212B, RNF24, RP1L1, RSPH9, RTL4, RTL8B, RUNX1, S100A2, S100A3, S100P, SALL4, SAMD4A, SAXO5, SCNN1B, SCUBE3, SDCBP2, SDR16C5, SEC14L3, SEMA3F, SERINC2, SERPINA11, SERPIND1, SERPINE1, SESN3, SGK3, SHISA8, SHISA9, SHISAL2B, SIGLEC15, SLC10A2, SLC10A6, SLC12A1, SLC16A1, SLC16A14, SLC16A3, SLC16A8, SLC18A3, SLC1A1, SLC22A10, SLC22A11, SLC22A3, SLC25A34, SLC28A1, SLC2A1, SLC2A3, SLC43A1, SLC43A2, SLC4A8, SLC6A4, SLC6A8, SLC7A2, SLITRK3, SLPI, SMC1B, SMIM10, SMIM31, SMOC1, SNTG1, SOCS1, SORCS3, SOWAHD, SP5, SPAG17, SPAG4, SPARC, SPARCL1, SPINK5, SPMIP6, ST8SIA4, ST8SIA6, STC1, STC2, SULT1B1, SULT1C2, SULT1E1, SVOP, SYNDIG1, SYNGR4, SYNPO, SYT16, SYT2, TACR1, TBX15, TF, TFAP2A, TFF1, TFF3, TFR2, THEMIS, TIMP1, TINAGL1, TLCD3A, TLL2, TLR2, TLR3, TMC5, TMEM123, TMEM132D, TMEM184A, TMEM266, TMEM45B, TMPRSS2, TNFRSF10D, TNS1, TP73, TPBGL, TPI1, TREM1, TRPC5, TSPAN19, TSPAN2, TYMS, UBXN10, UGT2B11, ULBP1, VANGL2, VAT1L, VCPKMT, VHL, VIM, VNN2, VSIG1, VWCE, VWF, WFDC2, WNT3A, YPEL4, ZBTB7C, ZCCHC18, ZMYND10, ZNF185, ZNF215, ZNF273, ZNF34, ZNF385B, ZNF395, ZNF474, ZNF536, ZNF831

Column: 12022_2025_9889_MOESM2_ESM.xlsx-3_DEGs_ADM-1-SYMBOL
Genes (621): A2M, ABCA12, ABCC4, ACE2, ACKR4, ACTG2, ADAM12, ADAM2, ADAMTS20, ADAMTS5, ADCY8, ADD2, ADGB, ADGRB2, ADGRF4, ADGRF5, ADM, ADORA2B, ADRA1B, ADSS1, AEN, AGMAT, AGPAT2, AGR2, AGR3, AGXT, AHNAK2, AK4, ALDH1A1, ALDOA, ALDOC, ALOX15, AMBN, AMN, AMTN, AMZ1, ANGPTL2, ANGPTL3, ANGPTL4, ANKRD37, ANKRD65, ANO2, ANO4, ANO7, APLN, AQP4, AR, ARHGEF38, ARLN, ARNT2, ARSJ, ASB16, ATG9B, ATL1, AVPR1A, AZGP1, B3GALT2, B3GNT4, B4GALNT3, BACE2, BAHD1, BASP1, BATF, BCAS1, BEAN1, BEGAIN, BHLHE40, BMP3, BMP6, BNIP3, BPIFA1, BPIFA2, BPIFB2, BPIFB4, BRINP2, BTBD16, BTBD17, C11orf97, C1QTNF1, C1orf87, C2, C4A, C4B, C5, C7orf57, C9orf152, CA2, CA9, CABP7, CADM3, CALCA, CALCB, CALCR, CAMKV, CAPN8, CARTPT, CASR, CATSPERB, CBARP, CCDC183, CCDC86, CCND1, CCNJL, CD163L1, CD40, CD69, CD82, CDA, CDCA7L, CDH13, CDH19, CDH26, CDKN1C, CDO1, CETP, CFAP107, CFAP276, CFAP47, CFAP58, CFAP73, CFAP96, CFB, CGB7, CHST9, CHURC1-FNTB, CIROZ, CITED1, CITED2, CLCNKA, CLCNKB, CLEC14A, CLEC3B, CLEC5A, CLIC5, CLXN, COL18A1, COL23A1, COL26A1, COL4A1, COL4A2, COX4I2, COXFA4L2, CP, CPA5, CPS1, CRABP2, CREG2, CRYBB1, CSN2, CTSZ, CTXN2, CTXND1, CXADR, CYB5D1, CYP21A2, DACH2, DARS1, DDIT4L, DECR2, DENND2A, DLEC1, DLEU7, DMBT1, DNAH11, DPCD, DPYS, DPYSL4, DRD1, DSC3, DUOX1, DUOX2, DYDC2, DZIP1, EDAR, EDN1, EDN2, EDN3, EDNRB, EEIG2, EFNA1, EFNA3, EGFR, EGLN1, EGLN3, EHF, EHHADH, ENKUR, ENO1, ENO2, EPHA6, ERICH2, ERO1A, ERVMER34-1, ESRRG, ETS2, F2, FABP3, FAM131C, FAM13A, FAM149A, FAM177B, FAM180A, FER1L6, FFAR3, FGA, FGF11, FGF18, FGFBP2, FGFR4, FGG, FJX1, FKBP9, FNTB, FOLH1, FOXC2, FOXS1, FREM1, FRMD3, FSCN1, FST, FXYD1, FXYD3, FZD10, G0S2, GABRA1, GABRB2, GABRE, GAD1, GALK1, GALNT12, GALNT14, GALNT15, GALNT4, GALNT5, GALNTL6, GAPDH, GFAP, GJC3, GJD2, GLRA1, GLRA2, GLYATL2, GNA14, GNAL, GPC4, GPD1, GPER1, GPR12, GPR149, GPR3, GPR4, GPR61, GRAMD4, GREM2, GRIK3, GYS2, H3C14, HAPLN1, HCRTR1, HDAC9, HES6, HEY2, HK1, HK2, HLA-G, HMCN1, HMX1, HOXB2, HOXB8, HOXC8, HOXD10, HPCAL4, HPGD, HPSE2, HRK, HSBP1L1, HSD17B6, HSPB2, HTR1A, HTR2B, HTR5A, HTRA1, IDO1, IGF1R, IGF2, IGFBP4, IGLON5, IL17REL, INHA, INSIG2, IRS1, ISM2, ITGA2, ITGA5, ITGB3, JPH1, KCNB2, KCNE3, KCNG3, KCNK17, KCNMB1, KCNN1, KCNS3, KCNV1, KHDRBS2, KIAA1549L, KIF19, KISS1R, KL, KLRC3, KRT1, KRTAP21-3, KRTCAP3, KY, L1CAM, LAMB3, LAYN, LDHA, LGALS3, LGI4, LHX4, LINGO3, LKAAEAR1, LOC110384692, LPAR3, LPCAT1, LRP2, LRP4, LRP5, LRRC19, LRRC39, LRRC4, LRRC4C, LRRC55, LRRC63, LRRC7, LXN, M1AP, MACIR, MAFB, MAMDC4, MAP10, MAP3K15, MAP3K19, MARCHF1, MCAM, MCF2L2, MCOLN1, MDGA1, MEIS2, MEP1B, MFSD6L, MGP, MID1, MIF, MME, MNMIP1, MORN5, MOXD1, MPZL2, MS4A15, MT3, MTCP1, MTFP1, MTMR7, MTUS2, MX2, MYB, MYCL, MYO18B, NCKAP5, NDNF, NDRG1, NEFH, NEK6, NHERF1, NHSL1, NIM1K, NKAIN1, NKD2, NNMT, NOL3, NPPB, NPTX1, NR0B2, NRG3, NRN1, NRP2, NT5C3A, NT5E, NTSR1, NXPH4, NYNRIN, OPN3, OPRD1, OPRL1, OR51E1, OR51E2, OSBPL6, P4HA1, P4HA2, P4HA3, PADI2, PAEP, PAG1, PAIP2B, PCDHB7, PCDHB8, PCDHGA4, PCDHGC3, PCK1, PCK2, PCP2, PCP4L1, PCSK1, PDE1C, PDE4C, PDE9A, PDGFB, PDK1, PDLIM4, PDPK1, PDZRN3, PFKFB3, PFKFB4, PFKL, PFKP, PGK1, PGM5, PGR, PIAS2, PIERCE1, PKP1, PLCXD2, PLEK2, PLEKHG7, PLOD1, PLOD2, PLPPR5, PLXDC1, PLXNA4, PMEPA1, PNCK, POF1B, POFUT4, POPDC1, POTEH, POTEI, POTEJ, POU3F1, PPARG, PPEF1, PPFIA4, PPP1R14D, PPP1R3G, PPY, PRELID2, PRLHR, PROS1, PRPH, PRSS23, PRSS56, PTGDR2, PTGES, PTGS1, PTGS2, PTHLH, PTPRB, PTPRR, PTPRU, PWWP2B, RAB33A, RAB3IL1, RAD21L1, RASGEF1A, RBMXL2, RGCC, RGS5, RGS6, RIMKLA, RNF175, RNF183, RNF212B, RNF24, RP1L1, RSPH9, RTL4, RTL8B, RUNX1, S100A2, S100A3, S100P, SALL4, SAMD4A, SAXO5, SCNN1B, SCUBE3, SDCBP2, SDR16C5, SEC14L3, SEMA3F, SERINC2, SERPINA11, SERPIND1, SERPINE1, SESN3, SGK3, SHISA8, SHISA9, SHISAL2B, SIGLEC15, SLC10A2, SLC10A6, SLC12A1, SLC16A1, SLC16A14, SLC16A3, SLC16A8, SLC18A3, SLC1A1, SLC22A10, SLC22A11, SLC22A3, SLC25A34, SLC28A1, SLC2A1, SLC2A3, SLC43A1, SLC43A2, SLC4A8, SLC6A4, SLC6A8, SLC7A2, SLITRK3, SLPI, SMC1B, SMIM10, SMIM31, SMOC1, SNTG1, SOCS1, SORCS3, SOWAHD, SP5, SPAG17, SPAG4, SPARC, SPARCL1, SPINK5, SPMIP6, ST8SIA4, ST8SIA6, STC1, STC2, SULT1B1, SULT1C2, SULT1E1, SVOP, SYNDIG1, SYNGR4, SYNPO, SYT16, SYT2, TACR1, TBX15, TF, TFAP2A, TFF1, TFF3, TFR2, THEMIS, TIMP1, TINAGL1, TLCD3A, TLL2, TLR2, TLR3, TMC5, TMEM123, TMEM132D, TMEM184A, TMEM266, TMEM45B, TMPRSS2, TNFRSF10D, TNS1, TP73, TPBGL, TPI1, TREM1, TRPC5, TSPAN19, TSPAN2, TYMS, UBXN10, UGT2B11, ULBP1, VANGL2, VAT1L, VCPKMT, VHL, VIM, VNN2, VSIG1, VWCE, VWF, WFDC2, WNT3A, YPEL4, ZBTB7C, ZCCHC18, ZMYND10, ZNF185, ZNF215, ZNF273, ZNF34, ZNF385B, ZNF395, ZNF474, ZNF536, ZNF831

Column: 12022_2025_9889_MOESM2_ESM.xlsx-4_DEGs_ADM-2-ENSEMBL
Genes (752): ABAT, ABCC4, ABCC6, ABLIM1, ABTB3, ACAN, ACOT9, ACOXL, ACTA2, ACTG2, ACVR1C, ADAM12, ADAM19, ADAMTS3, ADARB1, ADCY8, ADGRE5, ADH1B, ADH6, ADORA2B, AFP, AGMAT, AGR2, AKNA, ALDH1A1, ALDH1A3, ALPK2, AMACR, AMER2, AMER3, AMN, ANG, ANKRD65, ANKS1B, ANO1, ANO2, ANO4, ANXA1, AOC3, APLN, APLNR, APOBEC3C, APOC3, APOD, APOL4, AQP4, AQP9, AR, ARHGAP30, ARHGAP6, ARHGAP9, ARHGEF19, ARNT2, ASB16, ASB4, ASXL3, ATP11C, ATP1B2, B3GAT1, B4GALNT1, BATF, BCL11B, BCL2, BCL6, BDNF, BEAN1, BEST4, BGN, BHLHE22, BHMT, BIN2, BIRC3, BMPR1B, BNC2, BRINP2, BRS3, BST2, BTBD16, BTBD17, C11orf96, C1QL3, C1QTNF1, C1R, C1S, C1orf210, C22orf42, C2CD2, C2CD4B, C6orf58, C7orf57, CABCOCO1, CACNG1, CACNG4, CADPS, CALD1, CALHM5, CASP1, CASR, CAV2, CCDC102B, CCDC150, CCDC28B, CCDC80, CCDC86, CCL19, CCL21, CCN2, CCND2, CCNJL, CD19, CD1E, CD28, CD300A, CD302, CD4, CD52, CD55, CD82, CDC42EP5, CDCA7L, CDH11, CDKN1C, CEACAM1, CEACAM21, CEACAM4, CETP, CFAP161, CFAP58, CFI, CHAC2, CHD7, CHDH, CHL1, CHRD, CHRDL1, CHRM3, CHRM4, CHST1, CHST3, CHST9, CHSY3, CILP2, CITED2, CLCF1, CLCNKB, CLEC4E, CLEC5A, CLIC2, CLIC6, CLMP, CLTRN, CLU, CLXN, CMTM8, CNN1, CNTN3, COL12A1, COL14A1, COL15A1, COL16A1, COL18A1, COL26A1, COL3A1, COL5A1, COL5A2, COL6A3, COMP, CORIN, CORO2B, COX4I2, COX7A1, CPLX1, CPXM2, CR2, CREB3L3, CRIP1, CRLF1, CRYAB, CST2, CTF1, CTRC, CTSK, CUZD1, CXCL2, CYBB, CYP3A5, CYP3A7, CYP7B1, DCHS2, DDC, DDX43, DENND2A, DERL3, DGKB, DIO1, DIO2, DISP2, DLX6, DNAJC22, DNASE2B, DOK5, DPT, DPYSL3, DPYSL4, DTX1, DUSP6, DYNLT4, ECM2, ECRG4, EEIG2, EFEMP1, EFEMP2, EFNA4, EHHADH, ELAVL4, ELN, ENC1, ENTPD5, EPHA2, EPHA3, EPHB4, EPHX1, EPS8, ERBB3, ETNK2, ETS2, EVA1C, EVC, EVI2A, F10, F3, FAIM2, FAM124B, FAM13A, FAM167A, FAM177B, FAM20A, FAM216B, FAM3D, FAM43B, FAS, FBLN1, FBN2, FCMR, FERMT1, FERMT3, FGF10, FGF11, FGFR3, FGFR4, FGFRL1, FGG, FIBIN, FLT3, FNDC1, FOLR2, FOSL1, FOXC1, FOXF2, FREM1, FRMD6, FSCN1, FSTL3, FURIN, FUT3, FXYD5, FZD10, FZD2, G0S2, GABRR3, GALK1, GALNT14, GALNT4, GAPT, GAS1, GAS6, GASK1A, GAST, GBGT1, GCNT1, GCOM1, GGT5, GGTA1, GHR, GIMAP7, GJA3, GLDC, GLRA1, GMFG, GNA14, GPC4, GPD1, GPR142, GPR148, GPR160, GPR161, GPR174, GPSM3, GRAMD2A, GRAP, GRIK3, GRIN3A, GRM4, GRSF1, GSR, HACD4, HAO1, HAPLN3, HBA2, HGF, HHIP, HLA-DMA, HLA-DPB1, HLA-DQB2, HOXA2, HOXA5, HOXB2, HOXB3, HOXC8, HPSE, HSD3B7, HTR7, HTRA3, IDH1, IER3, IER5L, IFI16, IFI6, IFITM2, IFITM3, IGFBP1, IGSF21, IKZF3, IL16, IL18RAP, IL1R1, IL1RAP, IL1RAPL2, IL2RA, IL32, IL33, IL6, IL7R, INMT, INSM1, INTS6L, ISX, ITGA2, ITIH1, ITIH3, ITK, JAG1, JCAD, JPH1, JPH2, KAT2B, KCNAB1, KCNB2, KCNG3, KCNH7, KCNIP2, KCNJ12, KCNJ15, KCNK6, KCNMB2, KCNN4, KCNS2, KCNS3, KCNT2, KDELR3, KDM1B, KHK, KIAA0040, KIF24, KIF26B, KIF5C, KIT, KLB, KLHL14, KLK1, KRT80, LAMA2, LAMB3, LDHA, LDLRAP1, LEF1, LGALS1, LGI3, LGR6, LHX4, LITAF, LKAAEAR1, LMO3, LOXL3, LRFN5, LRP11, LRRC7, LRRTM4, LRTM2, LTB, LTBP1, LUM, LY75, LZTS3, MAN1A1, MAP3K19, MAP3K8, MCC, MDFI, MDFIC, MEDAG, MEGF6, MFGE8, MFSD6L, MGP, MGST1, MID1, MINDY1, MKX, MMP17, MOB1B, MOXD1, MRC2, MRLN, MS4A1, MS4A14, MS4A6A, MSC, MSN, MT1M, MTHFS, MTMR7, MTSS1, MTUS2, MUC6, MXRA8, MYB, MYH7, MYO1E, MYO3A, MYOF, NCF4, NETO1, NEUROD1, NEXN, NFATC1, NGFR, NHERF1, NHSL1, NINJ2, NISCH, NKAIN1, NKAIN2, NLRC4, NMNAT3, NOL4, NOTCH2, NPTX2, NPY5R, NR0B2, NRK, NTM, OAF, ODAD1, OLFM2, OPCML, OPLAH, OPRD1, OPRL1, OPRM1, OSBPL3, OSBPL5, OSR2, OTP, P2RY10, P2RY13, P4HA3, PAEP, PAG1, PALD1, PAMR1, PARP9, PARVG, PAX5, PCDHB15, PCDHGC5, PCOLCE, PCSK1, PDE3B, PDE4C, PDLIM2, PDLIM4, PDZK1, PECR, PGAM2, PGGHG, PGR, PHACTR1, PHYHIP, PIK3R5, PKLR, PKNOX2, PKP1, PLCXD2, PLCXD3, PLEK2, PLEKHO2, PLIN4, PLN, PLOD2, PLPPR1, PLXNC1, PODN, PODNL1, POFUT4, POPDC1, POPDC3, POTEC, PPEF1, PPFIA2, PPFIA4, PPL, PPM1H, PPM1L, PPP1R14A, PPP1R14D, PRDM8, PRELP, PRKG2, PRODH2, PRR5L, PRRT3, PRRX1, PRRX2, PSCA, PSORS1C1, PTGES, PTGS1, PTH1R, PTN, PTPN14, PTPRC, PTPRM, PTX3, PWWP2B, RAB11FIP1, RAB34, RAB3IL1, RANBP3L, RARRES2, RASAL1, RASAL3, RASGRP1, RBBP8NL, RBMS1, RBMS3, RCSD1, RDH12, RELT, REM1, REXO5, RFTN2, RGMA, RGS18, RIPOR2, RNASE6, RNF144B, RNF183, RNF24, ROBO2, ROPN1L, RPL10, RPL36A, RTN4RL2, RUNX1, RUNX3, S100A4, S100A6, S100A9, S100B, SACK1E, SASH3, SAT1, SCARF2, SCG5, SCGB3A1, SDC3, SDK2, SDR16C5, SELL, SELPLG, SEMA3C, SEMA5B, SERPINA3, SERPINB9, SERPIND1, SERPINF2, SERPINH1, SESN2, SESN3, SFR1, SFTPC, SGK3, SGPP2, SH2D1A, SH3GL2, SHISA3, SIGLEC12, SLC10A5, SLC13A2, SLC13A3, SLC16A9, SLC1A1, SLC1A3, SLC1A5, SLC22A10, SLC22A16, SLC23A1, SLC25A10, SLC25A34, SLC26A1, SLC26A4, SLC37A4, SLC38A1, SLC38A2, SLC39A14, SLC39A4, SLC43A2, SLC4A8, SLC51B, SLC6A20, SLC6A4, SLC7A14, SLC7A9, SLC8A2, SLC9C2, SLCO2B1, SLIT3, SMIM45, SMLR1, SMOC2, SNTG1, SNX29, SOD3, SORD, SOWAHA, SOX7, SOX8, SOX9, SP5, SPAG17, SPAG4, SPARC, SPDEF, SPHK1, SPMAP2, SPMIP6, SREBF1, SRPX, SRSF12, ST6GALNAC1, ST6GALNAC5, ST8SIA4, STING1, STOM, STON1, SUSD2, SUSD3, SVIL, SVOP, SYCN, SYT2, TACR1, TAF4B, TAGLN, TBXT, TCF24, TEAD2, TEKT3, TENT5B, TGFB1I1, TGFBI, TGFBR1, TGIF1, TGM2, THEMIS2, THY1, TIGIT, TIMP1, TIMP4, TINAGL1, TLCD4, TLR2, TLR8, TMC8, TMEM100, TMEM123, TMEM132B, TMEM171, TMEM200B, TMEM63A, TMEM71, TMEM72, TMEM86B, TNFRSF10A, TNFRSF10C, TNFRSF10D, TNFRSF13C, TNFRSF1B, TNFSF10, TNFSF8, TNS1, TP53INP1, TP73, TPD52, TPM2, TRAF1, TREM1, TREX2, TRIM59, TRIP6, TRPC7, TRPM2, TRPM3, TSHZ2, TSPAN11, TSPAN2, TSPAN33, TTC22, TUBB1, UBXN8, UNC5C, VASH2, VGLL3, VIPR2, VSTM4, VWA3A, WDR86, WIPF1, WNK3, WNT10A, WNT10B, WNT3, XCR1, YAP1, YBX3, ZFPM2, ZNF385B, ZNF469, ZNF521, ZNF536, ZPLD1

Column: 12022_2025_9889_MOESM2_ESM.xlsx-4_DEGs_ADM-2-SYMBOL
Genes (755): ABAT, ABCC4, ABCC6, ABLIM1, ABTB3, ACAN, ACOT9, ACOXL, ACTA2, ACTG2, ACVR1C, ADAM12, ADAM19, ADAMTS3, ADARB1, ADCY8, ADGRE5, ADH1B, ADH6, ADORA2B, AFP, AGMAT, AGR2, AKNA, ALDH1A1, ALDH1A3, ALPK2, AMACR, AMER2, AMER3, AMN, ANG, ANKRD65, ANKS1B, ANO1, ANO2, ANO4, ANXA1, AOC3, APLN, APLNR, APOBEC3C, APOC3, APOD, APOL4, AQP4, AQP9, AR, ARHGAP30, ARHGAP6, ARHGAP9, ARHGEF19, ARNT2, ASB16, ASB4, ASXL3, ATP11C, ATP1B2, B3GAT1, B4GALNT1, BATF, BCL11B, BCL2, BCL6, BDNF, BEAN1, BEST4, BGN, BHLHE22, BHMT, BIN2, BIRC3, BMPR1B, BNC2, BRINP2, BRS3, BST2, BTBD16, BTBD17, C11orf96, C1QL3, C1QTNF1, C1R, C1S, C1orf210, C22orf42, C2CD2, C2CD4B, C6orf58, C7orf57, CABCOCO1, CACNG1, CACNG4, CADPS, CALD1, CALHM5, CASP1, CASR, CAV2, CCDC102B, CCDC150, CCDC28B, CCDC80, CCDC86, CCL19, CCL21, CCN2, CCND2, CCNJL, CD19, CD1E, CD28, CD300A, CD302, CD4, CD52, CD55, CD82, CDC42EP5, CDCA7L, CDH11, CDKN1C, CEACAM1, CEACAM21, CEACAM4, CETP, CFAP161, CFAP58, CFI, CHAC2, CHD7, CHDH, CHL1, CHRD, CHRDL1, CHRM3, CHRM4, CHST1, CHST3, CHST9, CHSY3, CILP2, CITED2, CLCF1, CLCNKB, CLEC4E, CLEC5A, CLIC2, CLIC6, CLMP, CLTRN, CLU, CLXN, CMTM8, CNN1, CNTN3, COL12A1, COL14A1, COL15A1, COL16A1, COL18A1, COL26A1, COL3A1, COL5A1, COL5A2, COL6A3, COMP, CORIN, CORO2B, COX4I2, COX7A1, CPLX1, CPXM2, CR2, CREB3L3, CRIP1, CRLF1, CRYAB, CST2, CTF1, CTRC, CTSK, CUZD1, CXCL2, CYBB, CYP3A5, CYP3A7, CYP7B1, DCHS2, DDC, DDX43, DENND2A, DERL3, DGKB, DIO1, DIO2, DISP2, DLX6, DNAJC22, DNASE2B, DOK5, DPT, DPYSL3, DPYSL4, DTX1, DUSP6, DYNLT4, ECM2, ECRG4, EEIG2, EFEMP1, EFEMP2, EFNA4, EHHADH, ELAVL4, ELN, ENC1, ENTPD5, EPHA2, EPHA3, EPHB4, EPHX1, EPS8, ERBB3, ETNK2, ETS2, EVA1C, EVC, EVI2A, F10, F3, FAIM2, FAM124B, FAM13A, FAM167A, FAM177B, FAM20A, FAM216B, FAM3D, FAM43B, FAS, FBLN1, FBN2, FCMR, FERMT1, FERMT3, FGF10, FGF11, FGFR3, FGFR4, FGFRL1, FGG, FIBIN, FLT3, FNDC1, FOLR2, FOSL1, FOXC1, FOXF2, FREM1, FRMD6, FSCN1, FSTL3, FURIN, FUT3, FXYD5, FZD10, FZD2, G0S2, GABRR3, GALK1, GALNT14, GALNT4, GAPT, GAS1, GAS6, GASK1A, GAST, GBGT1, GCNT1, GCOM1, GGT5, GGTA1, GHR, GIMAP7, GJA3, GLDC, GLRA1, GMFG, GNA14, GPC4, GPD1, GPR142, GPR148, GPR160, GPR161, GPR174, GPSM3, GRAMD2A, GRAP, GRAPL, GRIK3, GRIN3A, GRM4, GRSF1, GSR, HACD4, HAO1, HAPLN3, HBA2, HGF, HHIP, HLA-DMA, HLA-DPB1, HLA-DQB2, HOXA2, HOXA5, HOXB2, HOXB3, HOXC8, HPSE, HSD3B7, HTR7, HTRA3, IDH1, IER3, IER5L, IFI16, IFI6, IFITM2, IFITM3, IGFBP1, IGSF21, IKZF3, IL16, IL18RAP, IL1R1, IL1RAP, IL1RAPL2, IL2RA, IL32, IL33, IL6, IL7R, INMT, INSM1, INTS6L, ISX, ITGA2, ITIH1, ITIH3, ITK, JAG1, JCAD, JPH1, JPH2, KAT2B, KCNAB1, KCNB2, KCNG3, KCNH7, KCNIP2, KCNJ12, KCNJ15, KCNK6, KCNMB2, KCNN4, KCNS2, KCNS3, KCNT2, KDELR3, KDM1B, KHK, KIAA0040, KIF24, KIF26B, KIF5C, KIT, KLB, KLHL14, KLK1, KRT80, LAMA2, LAMB3, LDHA, LDLRAP1, LEF1, LGALS1, LGI3, LGR6, LHX4, LITAF, LKAAEAR1, LMO3, LOC124900275, LOXL3, LRFN5, LRP11, LRRC7, LRRTM4, LRTM2, LTB, LTBP1, LUM, LY75, LZTS3, MAN1A1, MAP3K19, MAP3K8, MCC, MDFI, MDFIC, MEDAG, MEGF6, MFGE8, MFSD6L, MGP, MGST1, MID1, MINDY1, MKX, MMP17, MOB1B, MOXD1, MRC2, MRLN, MS4A1, MS4A14, MS4A6A, MSC, MSN, MT1M, MTHFS, MTMR7, MTSS1, MTUS2, MUC6, MXRA8, MYB, MYH7, MYO1E, MYO3A, MYOF, NCF4, NETO1, NEUROD1, NEXN, NFATC1, NGFR, NHERF1, NHSL1, NINJ2, NISCH, NKAIN1, NKAIN2, NLRC4, NMNAT3, NOL4, NOTCH2, NPTX2, NPY5R, NR0B2, NRK, NTM, OAF, ODAD1, OLFM2, OPCML, OPLAH, OPRD1, OPRL1, OPRM1, OSBPL3, OSBPL5, OSR2, OTP, P2RY10, P2RY13, P4HA3, PAEP, PAG1, PALD1, PAMR1, PARP9, PARVG, PAX5, PCDHB15, PCDHGC5, PCOLCE, PCSK1, PDE3B, PDE4C, PDLIM2, PDLIM4, PDZK1, PECR, PGAM2, PGGHG, PGR, PHACTR1, PHYHIP, PIK3R5, PKLR, PKNOX2, PKP1, PLCXD2, PLCXD3, PLEK2, PLEKHO2, PLIN4, PLN, PLOD2, PLPPR1, PLXNC1, PODN, PODNL1, POFUT4, POPDC1, POPDC3, POTEC, PPEF1, PPFIA2, PPFIA4, PPL, PPM1H, PPM1L, PPP1R14A, PPP1R14D, PRDM8, PRELP, PRKG2, PRODH2, PRR5L, PRRT3, PRRX1, PRRX2, PSCA, PSORS1C1, PTGES, PTGS1, PTH1R, PTN, PTPN14, PTPRC, PTPRM, PTX3, PWWP2B, RAB11FIP1, RAB34, RAB3IL1, RANBP3L, RARRES2, RASAL1, RASAL3, RASGRP1, RBBP8NL, RBMS1, RBMS3, RCSD1, RDH12, RELT, REM1, REXO5, RFTN2, RGMA, RGS18, RIPOR2, RNASE6, RNF144B, RNF183, RNF24, ROBO2, ROPN1L, RPL10, RPL36A, RTN4RL2, RUNX1, RUNX3, S100A4, S100A6, S100A9, S100B, SACK1E, SASH3, SAT1, SCARF2, SCG5, SCGB3A1, SDC3, SDK2, SDR16C5, SELL, SELPLG, SEMA3C, SEMA5B, SERPINA3, SERPINB9, SERPIND1, SERPINF2, SERPINH1, SESN2, SESN3, SFR1, SFTPC, SGK3, SGPP2, SH2D1A, SH3GL2, SHISA3, SIGLEC12, SLC10A5, SLC13A2, SLC13A3, SLC16A9, SLC1A1, SLC1A3, SLC1A5, SLC22A10, SLC22A16, SLC23A1, SLC25A10, SLC25A34, SLC26A1, SLC26A4, SLC37A4, SLC38A1, SLC38A2, SLC39A14, SLC39A4, SLC43A2, SLC4A8, SLC51B, SLC6A20, SLC6A4, SLC7A14, SLC7A9, SLC8A2, SLC9C2, SLCO2B1, SLIT3, SMIM45, SMLR1, SMOC2, SNTG1, SNX29, SOD3, SORD, SOWAHA, SOX7, SOX8, SOX9, SP5, SPAG17, SPAG4, SPARC, SPDEF, SPHK1, SPMAP2, SPMIP6, SREBF1, SRPX, SRSF12, ST6GALNAC1, ST6GALNAC5, ST8SIA4, STING1, STOM, STON1, SUSD2, SUSD3, SVIL, SVOP, SYCN, SYT2, TACR1, TAF4B, TAGLN, TBXT, TCF24, TEAD2, TEKT3, TENT5B, TGFB1I1, TGFBI, TGFBR1, TGIF1, TGM2, THEMIS2, THY1, TIGIT, TIMP1, TIMP4, TINAGL1, TLCD4, TLR2, TLR8, TMC8, TMEM100, TMEM123, TMEM132B, TMEM171, TMEM200B, TMEM63A, TMEM71, TMEM72, TMEM86B, TNFRSF10A, TNFRSF10C, TNFRSF10D, TNFRSF13C, TNFRSF1B, TNFSF10, TNFSF8, TNS1, TP53INP1, TP73, TPD52, TPD52-MRPS28, TPM2, TRAF1, TREM1, TREX2, TRIM59, TRIP6, TRPC7, TRPM2, TRPM3, TSHZ2, TSPAN11, TSPAN2, TSPAN33, TTC22, TUBB1, UBXN8, UNC5C, VASH2, VGLL3, VIPR2, VSTM4, VWA3A, WDR86, WIPF1, WNK3, WNT10A, WNT10B, WNT3, XCR1, YAP1, YBX3, ZFPM2, ZNF385B, ZNF469, ZNF521, ZNF536, ZPLD1

Column: 12022_2025_9889_MOESM2_ESM.xlsx-5_DEGs_ADM-3-ENSEMBL
Genes (404): AADAC, ABI3BP, ACADL, ACAP1, ACE2, ACP3, ACVR1C, ADAM23, ADAM33, ADAMTS14, ADAMTS3, ADAMTSL4, ADH1C, ADORA2B, AHRR, ALKAL2, ANGPTL1, ANPEP, AOAH, APBB1IP, APOBEC3A, ARHGAP15, ARHGAP30, ARHGAP45, ARHGAP9, ARRDC5, B3GALT2, B3GNT4, BCL11B, BICC1, BIN2, BRINP1, BTK, BTLA, C10orf105, C11orf21, C14orf180, CARD9, CCL11, CCL22, CCL26, CCN1, CCNJL, CCR2, CCR4, CCR5, CD180, CD19, CD1B, CD1C, CD1E, CD2, CD200R1, CD22, CD247, CD27, CD33, CD37, CD38, CD3D, CD3E, CD3G, CD40LG, CD48, CD52, CD6, CD69, CD7, CD79A, CD79B, CD84, CD8A, CD8B, CD96, CELA3A, CFTR, CGAS, CHI3L2, CHRNA2, CHST4, CIITA, CLDN10, CLDN2, CLEC10A, CLEC2D, CLEC4F, CNR2, COL19A1, COL6A1, COL6A2, COL6A5, COL6A6, CORO1A, CPA1, CPA2, CRISPLD1, CRTAM, CRYBG1, CSF2RB, CSF3, CSF3R, CSN1S1, CST7, CTLA4, CTRB1, CTRB2, CXCR6, CYTIP, DAPK2, DAPP1, DDX43, DEF6, DIRAS2, DNASE1L3, DOCK2, DOK2, DPEP1, DPEP2, DPYS, DTHD1, DUOX2, DUOXA1, DUOXA2, DUSP2, EMID1, EOMES, EVI2B, F2, F2RL2, F3, FAM178B, FAM180B, FASLG, FBLN1, FBLN5, FCAMR, FCMR, FCRL5, FCRLA, FGD2, FGD3, FGFR2, FGFRL1, FGL2, FGR, FLRT2, FLT3, FSTL4, FXYD3, FYB1, GAP43, GASK1A, GATD3, GBP5, GFI1, GGT6, GJB3, GOLT1A, GPR132, GPR171, GPR174, GPR183, GPRC5A, GRHL2, GRM6, GSDMB, GSDMC, GSTM5, GZMH, GZMM, HHIP, HLA-DOB, HLA-DQA1, HLA-G, HP, HSPA1A, HSPA6, ICOS, IDO2, IGF1R, IGF2BP2, IGSF9, IKZF1, IKZF3, IL12RB1, IL16, IL18, IL2RG, IL34, IL7R, INAVA, IRF4, ITGA9, ITGAL, ITGAX, ITK, JAML, JCHAIN, KCNJ15, KCNN4, KCNQ4, KCNS2, KLHL6, KLRB1, LAIR1, LAX1, LCK, LEFTY1, LGALS4, LGR6, LILRA1, LILRB3, LIMD2, LOC400499, LRP1B, LRRN4CL, LTB, LTK, LY9, MADCAM1, MAL, MAP4K1, MBOAT1, MCOLN2, MEFV, MEGF6, MEOX1, MFAP4, MMEL1, MMP17, MPIG6B, MS4A1, MS4A4E, MSLN, MT1M, MUC6, MUSK, MYCBPAP, MYO1F, NABP1, NCF1, NCR3, NFAM1, NIBAN3, NLRC3, NLRP3, NLRP6, NMUR1, NOXO1, NPTX2, NRG4, NRXN1, NTF3, NTRK3, NXPH4, OSR2, OTC, P2RX1, P2RX2, P2RY10, P2RY2, PADI4, PAPLN, PAPPA2, PARP15, PARVG, PCDHA3, PCSK5, PFKFB4, PGGHG, PHYHD1, PIK3CD, PIK3CG, PIK3R5, PLA2G4B, PLCB2, PLEKHH2, PLEKHS1, POSTN, POU2AF1, PRCD, PROM2, PSTPIP1, PSTPIP2, PTAFR, PTGDR, PTGDS, PTGFR, PTPN22, PTPN7, PTPRC, PYGM, PYHIN1, QPRT, RAC2, RARRES2, RASAL3, RASGRP2, RASGRP4, REG1A, RERGL, RGS13, RHOH, RIMKLA, RUBCNL, RUFY4, RUNX2, RUNX3, RYR1, S100A14, S1PR4, SALL4, SASH3, SCARA5, SCGB3A1, SCIMP, SELL, SELP, SEPTIN1, SERPINB2, SH2D1A, SH2D2A, SH3BGR, SH3RF2, SHISA6, SIGLEC10, SIGLEC14, SIT1, SLA, SLAMF1, SLAMF6, SLAMF7, SLC16A11, SLC16A5, SLC24A4, SLC28A3, SLC3A1, SLC49A3, SLC52A1, SLFN12L, SNX20, SP140, SPIB, SPN, STAP1, STK17B, STRC, SYCN, SYN3, TACSTD2, TAGAP, TASL, TBC1D10C, TBX1, TBX21, TCF7, TCHH, TCIRG1, TCL1A, TESPA1, TEX11, TFF3, TGM2, THEMIS, TIGIT, TLR10, TLR6, TMC6, TMC8, TMEM156, TMEM236, TMEM273, TMEM53, TMEM71, TNFAIP2, TNFRSF13B, TNFRSF18, TNFSF14, TNFSF8, TNNI2, TNXB, TPO, TRABD2A, TRAF3IP3, TRAT1, TREML2, TRPV6, TSPAN32, TWIST2, UBASH3A, UFSP1, UNC13D, VCAM1, VENTX, VWCE, WAS, WDFY4, XCR1, ZBP1, ZC3H12D, ZDHHC22, ZGLP1, ZNF80, ZP1

Column: 12022_2025_9889_MOESM2_ESM.xlsx-5_DEGs_ADM-3-SYMBOL
Genes (410): AADAC, ABI3BP, ACADL, ACAP1, ACE2, ACP3, ACVR1C, ADAM23, ADAM33, ADAMTS14, ADAMTS3, ADAMTSL4, ADH1C, ADORA2B, AHRR, ALKAL2, ANGPTL1, ANPEP, AOAH, APBB1IP, APOBEC3A, APOBEC3A_B, ARHGAP15, ARHGAP30, ARHGAP45, ARHGAP9, ARRDC5, B3GALT2, B3GNT4, BCL11B, BICC1, BIN2, BRINP1, BTK, BTLA, C10orf105, C11orf21, C14orf180, CARD9, CCL11, CCL22, CCL26, CCN1, CCNJL, CCR2, CCR4, CCR5, CD180, CD19, CD1B, CD1C, CD1E, CD2, CD200R1, CD22, CD247, CD27, CD33, CD37, CD38, CD3D, CD3E, CD3G, CD40LG, CD48, CD52, CD6, CD69, CD7, CD79A, CD79B, CD84, CD8A, CD8B, CD96, CELA3A, CFTR, CGAS, CHI3L2, CHRNA2, CHST4, CIITA, CLDN10, CLDN2, CLEC10A, CLEC2D, CLEC4F, CNR2, COL19A1, COL6A1, COL6A2, COL6A5, COL6A6, CORO1A, CPA1, CPA2, CRISPLD1, CRTAM, CRYBG1, CSF2RB, CSF3, CSF3R, CSN1S1, CST7, CTLA4, CTRB1, CTRB2, CXCR6, CYTIP, DAPK2, DAPP1, DDX43, DEF6, DIRAS2, DNASE1L3, DOCK2, DOK2, DPEP1, DPEP2, DPYS, DTHD1, DUOX2, DUOXA1, DUOXA2, DUSP2, EMID1, EOMES, EVI2B, F2, F2RL2, F3, FAM178B, FAM180B, FASLG, FBLN1, FBLN5, FCAMR, FCMR, FCRL5, FCRLA, FGD2, FGD3, FGFR2, FGFRL1, FGL2, FGR, FLRT2, FLT3, FSTL4, FXYD3, FYB1, GAP43, GASK1A, GATD3, GBP5, GFI1, GGT6, GJB3, GOLT1A, GPR132, GPR171, GPR174, GPR183, GPRC5A, GRHL2, GRM6, GSDMB, GSDMC, GSTM5, GZMH, GZMM, HHIP, HLA-DOB, HLA-DQA1, HLA-G, HP, HSPA1A, HSPA6, ICOS, IDO2, IGF1R, IGF2BP2, IGSF9, IKZF1, IKZF3, IL12RB1, IL16, IL18, IL2RG, IL34, IL7R, INAVA, IRF4, ITGA9, ITGAL, ITGAX, ITK, JAML, JCHAIN, KCNJ15, KCNN4, KCNQ4, KCNS2, KLHL6, KLRB1, LAIR1, LAX1, LCK, LEFTY1, LGALS4, LGR6, LILRA1, LILRB3, LIMD2, LOC102725035, LOC107987425, LOC107987462, LOC124900217, LOC400499, LRP1B, LRRN4CL, LTB, LTK, LY9, MADCAM1, MAL, MAP4K1, MBOAT1, MCOLN2, MEFV, MEGF6, MEOX1, MFAP4, MMEL1, MMP17, MPIG6B, MS4A1, MS4A4E, MSLN, MT1M, MUC6, MUSK, MYCBPAP, MYO1F, NABP1, NCF1, NCR3, NFAM1, NIBAN3, NLRC3, NLRP3, NLRP6, NMUR1, NOXO1, NPTX2, NRG4, NRXN1, NTF3, NTRK3, NXPH4, OSR2, OTC, P2RX1, P2RX2, P2RY10, P2RY2, PADI4, PAPLN, PAPPA2, PARP15, PARVG, PCDHA3, PCSK5, PFKFB4, PGGHG, PHYHD1, PIK3CD, PIK3CG, PIK3R5, PLA2G4B, PLCB2, PLEKHH2, PLEKHS1, POSTN, POU2AF1, PRCD, PROM2, PSTPIP1, PSTPIP2, PTAFR, PTGDR, PTGDS, PTGFR, PTPN22, PTPN7, PTPRC, PYGM, PYHIN1, QPRT, RAC2, RARRES2, RASAL3, RASGRP2, RASGRP4, REG1A, RERGL, RGS13, RHOH, RIMKLA, RUBCNL, RUFY4, RUNX2, RUNX3, RYR1, S100A14, S1PR4, SALL4, SASH3, SCARA5, SCGB3A1, SCIMP, SELL, SELP, SEPTIN1, SERPINB2, SH2D1A, SH2D2A, SH3BGR, SH3RF2, SHISA6, SIGLEC10, SIGLEC14, SIT1, SLA, SLAMF1, SLAMF6, SLAMF7, SLC16A11, SLC16A5, SLC24A4, SLC28A3, SLC3A1, SLC49A3, SLC52A1, SLFN12L, SNX20, SP140, SPIB, SPN, STAP1, STK17B, STRC, SYCN, SYN3, TACSTD2, TAGAP, TARP, TASL, TBC1D10C, TBX1, TBX21, TCF7, TCHH, TCIRG1, TCL1A, TESPA1, TEX11, TFF3, TGM2, THEMIS, TIGIT, TLR10, TLR6, TMC6, TMC8, TMEM156, TMEM236, TMEM273, TMEM53, TMEM71, TNFAIP2, TNFRSF13B, TNFRSF18, TNFSF14, TNFSF8, TNNI2, TNXB, TPO, TRABD2A, TRAF3IP3, TRAT1, TREML2, TRPV6, TSPAN32, TWIST2, UBASH3A, UFSP1, UNC13D, VCAM1, VENTX, VWCE, WAS, WDFY4, XCR1, ZBP1, ZC3H12D, ZDHHC22, ZGLP1, ZNF80, ZP1

Column: 12022_2025_9889_MOESM2_ESM.xlsx-6_ADM-1_probe_correlation-ENSEMBL; 12022_2025_9889_MOESM2_ESM.xlsx-6_ADM-1_probe_correlation-SYMBOL
Genes (42): ADORA2B, AGPAT2, ALDOA, ANGPTL2, ARLN, ATG9B, CA9, CADM3, CASR, CCNJL, CD40, CDCA7L, CDKN1C, COXFA4L2, EDN3, FABP3, G0S2, IGFBP4, KL, KRTCAP3, LDHA, MEP1B, NDRG1, NEK6, NR0B2, NYNRIN, P4HA2, PCSK1, PDLIM4, PLOD1, POFUT4, RIMKLA, RNF175, RSPH9, SDCBP2, SLC16A3, SMOC1, STC2, SYNPO, TINAGL1, UBXN10, VIM

Column: 12022_2025_9889_MOESM2_ESM.xlsx-7_ADM-2_probe_correlation-ENSEMBL
Genes (22): ADORA2B, ANG, C2CD2, C2CD4B, CASR, CCNJL, CDCA7L, CDKN1C, COX7A1, FERMT1, G0S2, KIAA0040, KRT80, LDHA, NR0B2, OSBPL5, PCSK1, PDLIM4, POFUT4, ROPN1L, TIMP4, TINAGL1

Column: 12022_2025_9889_MOESM2_ESM.xlsx-8_ADM-3_probe_correlation-ENSEMBL
Genes (5): ADORA2B, CCNJL, GFI1, HSPA1A, RIMKLA
